Gene lists read by software from the paper's tables and supplementary files (Rummagene). Names were converted to human gene symbols, whatever the organism studied; row order is not kept.

Genes (33): HBA1, NMU, FTL, CALR, HERPUD1, MANF, TXNIP, HSPA5, SQSTM1, FKBP2, TXN, TXNRD1, GCLM, HSP90B1, PDIA3, HBG2, MCM5, PDIA6, CREM, HBZ, HBE1, HBA2, HYOU1, PPP1R15A, NQO1, DNAJB11, SERPINH1, OSGIN1, HBG1, PRKCSH, PDIA4, AKR1C1, FTH1
Column: v1.xml-Table_2-Untreated_Vs_Hemin

Genes (33): CTSB, HEMGN, TDP2, SEM1, SERPINH1, MARCKSL1, RTN4, ACTB, CALU, CREG1, SND1, ACOT13, NQO2, TPM4, HERPUD1, TNNI3, CTSD, SH3BGR, ARG2, SEC61A1, HSPA5, VARS1, SEC24D, PGD, BEX2, ALDH1A1, COPA, SSX1, LCP1, PSMC1, TXNIP, GSR, ANXA5
Column: v1.xml-Table_2-Unnamed_3

Paper: PMC8900713
